Gene lists read by software from the paper's tables and supplementary files (Rummagene). Names were converted to human gene symbols, whatever the organism studied; row order is not kept.

Genes (14): MFAP4, GAB2, SMOC2, ROBO1, ADAM12, MAPK8, SLIT3, CSMD1, MMP3, IGF1R, ANOS1, GALP, FBN2, PCDH7
Column: 11046_2021_Article_529.nxml--Functions
Caption: thus associated with increased susceptibility to dermatophyte infections was undertaken by Abdel-Rahman and Preuett [**1**]  Host genes with variability degree of expression noted during dermatophyte infectionFBLN5SEMA6AFGF1LASS4hBD-2CLEC7A-Y238X

Paper: PMC8106586
